Gene lists read by software from the paper's tables and supplementary files (Rummagene). Names were converted to human gene symbols, whatever the organism studied; row order is not kept.

Genes (7): GCDH HPRT1 KMT2B PANK2 SGCE THAP1 TOR1A
Column: awac439.nxml--Dystonia_subgroup

Paper: PMC10232264
